Source: Rummagene, which extracts columns of genes from supplementary tables. Genes are given as human symbols even where the study used another organism, and not in the table's order.

Genes (6): F5, F2, F3, ATP5PF, F7, F8
Column: cancers-11-01881.nxml--Gene
Caption: primers used to amplify the genomic sequences of ZEB1 promoter fragments were listed in **Table 2**  Primers to detect purified DNA in ChIP assayF1F2F3F4F5F6F7F8

Paper: PMC6966455
